Paper: PMC7131892 (part 66 of 222)
Gene lists read by software from the paper's tables and supplementary files (Rummagene). Names were converted to human gene symbols, whatever the organism studied; row order is not kept.

Column: NIHMS1554664-supplement-Sup_DataSet_5.xlsx-GO_PD-Unnamed_45
Caption: top of the list by performing an incremental enrichment analysis (Methods, see Supplementary Data 4–**5**)  Supplementary Data 5 Gene ontologies of brain disorder risk genes based on cMAGMA
Genes (114): ABCC4, ACAD8, ACKR2, AKR1C3, APOL3, ARID1A, ARIH2, ARPC2, ARRB2, ASF1B, B2M, BBS2, CASQ2, CD19, CD244, CDC37, CEP55, CEPT1, CHRNA7, CKLF, CLIP1, CORO1A, CREB3, CRIPT, CSF3, CSRNP2, CX3CR1, DARS1, DTX3L, DYDC1, DYNC1LI1, DYRK2, ELANE, EPB41L4B, ERBB2, ETS1, EYA3, FCRL3, FGF8, GAB1, GALNT3, GCC2, GNRH2, GREM1, IFNA10, IRGM, JMJD1C, KBTBD2, KIT, LDLRAP1, LIMS2, LLGL2, LOXL1, LTBP3, MAPT, MCF2L, MIOS, MMACHC, MMRN1, MTDH, MYO1B, NLRP10, NOL6, NPS, NSMCE2, NUDT7, PARP10, PCDH10, PDGFRB, PER1, PIK3AP1, PIK3CA, PKIA, PLAU, POLD2, POP4, POU4F1, PPM1A, PPP2R2A, PRKCD, PTGES3, PURB, RAB11A, RBM15, RTF1, SETD1A, SMARCA2, SMC5, SMO, SPATA22, SPG21, SPPL2A, SPRR2B, SQSTM1, STK39, SYT4, TAF6L, TEX14, TH, THAP1, TJP2, TMBIM1, TMEM135, TOMM20, TTBK1, TTLL5, UBB, UBE2D2, VCAM1, VPS18, WNT11, WNT9B, YRDC, YWHAE

Column: NIHMS1554664-supplement-Sup_DataSet_5.xlsx-GO_PD-Unnamed_46
Caption: top of the list by performing an incremental enrichment analysis (Methods, see Supplementary Data 4–**5**)  Supplementary Data 5 Gene ontologies of brain disorder risk genes based on cMAGMA
Genes (112): ABL1, ADIPOQ, AIPL1, AKAP8, AKR1C2, ANXA1, APOL5, ARHGEF10L, BMP2, BMS1, BPIFA1, CARD8, CAV2, CCL7, CCNB2, CD68, CHEK1, CHRNB2, CIDEA, CKS1B, CLSTN3, CNOT2, COL5A1, CX3CR1, CXCL10, CXCL12, DBNL, DGKQ, DNAJA1, DNAJB8, EDN2, EGFR, EHD4, EIF2AK3, ELOVL2, ENC1, EPHB1, FCER1G, FGF6, GATA2, GCOM1, GRK5, HAP1, HDAC1, HIRA, HNRNPK, HPCA, IFNA2, IL40, KDM4D, KIT, KL, LCE1C, LDB3, MAEL, MAPK14, MAPK3, MYH4, NCKAP1L, NLRP12, NUMB, NUP42, P2RY12, PANK2, PARD3, PAX5, PEX14, PHB2, PHOX2B, PIN1, PKD2, PLIN1, PLS1, PPP1R16A, PRKCD, PRKCG, PSTPIP1, PVR, RPA1, RPS16, RPS6KA5, SCYL2, SEC24D, SEPTIN7, SETX, SHARPIN, SHLD2, SHTN1, SLC38A2, SLIT2, SLPI, SMARCAD1, SMC6, SNX6, SORBS1, SRCAP, SUZ12, TERT, TIA1, TOX3, TP53, TRAF7, TRIM37, TUBA1A, UBE2N, UBE2V1, UBE3A, USO1, VAV1, WDFY3, WNT4, ZC3H12A

Column: NIHMS1554664-supplement-Sup_DataSet_5.xlsx-GO_PD-Unnamed_47
Caption: top of the list by performing an incremental enrichment analysis (Methods, see Supplementary Data 4–**5**)  Supplementary Data 5 Gene ontologies of brain disorder risk genes based on cMAGMA
Genes (107): ACOXL, ADCY7, ADM2, ADORA1, ADORA2A, AGPAT3, AKT2, AOC3, AP1S3, APOL2, AQP2, ARF1, ARL13B, BIN1, BMAL1, BMPR2, C1QBP, CAV1, CBLIF, CCL2, CCN2, CCND1, CDH24, CDK12, CHRNB2, CLN3, CLRN1, CNIH2, CXCL13, DEFB114, DLG5, DNAH17, DNM1L, DNTT, DPPA3, DSP, DZIP3, EHMT1, ELL3, FAAH, FADS3, FANCC, FBL, FERMT2, FPR2, FYCO1, GBP5, GGH, GHSR, GLMN, GLS2, GNA12, GRWD1, GSS, GTF2B, GTF2F1, HAX1, HDAC5, HIP1R, HMGB1, HMGN2, HNRNPK, HORMAD1, HRNR, HSD17B3, HSF1, IL15, IL1B, IL26, INS, KICS2, LAMA5, LGALS3, MAPK1, MDM2, NEUROD4, NTRK2, NXNL2, OBSL1, OVOL1, PARP10, PATZ1, PHACTR1, PIAS3, PIK3R1, PLIN4, PRKCD, PYGO2, RASAL2, RWDD1, SEC24B, SEPTIN12, SHH, SLC39A10, SMARCA5, SMARCD3, SRMS, SYK, TBC1D20, TEK, TET3, TMBIM1, TMEM87A, TSR1, ZBTB4, ZP3, ZWINT

Column: NIHMS1554664-supplement-Sup_DataSet_5.xlsx-GO_PD-Unnamed_48
Caption: top of the list by performing an incremental enrichment analysis (Methods, see Supplementary Data 4–**5**)  Supplementary Data 5 Gene ontologies of brain disorder risk genes based on cMAGMA
Genes (107): ABHD17A, ACOXL, ADA, ADIPOQ, AK3, AMPD3, ARFIP2, ASAP3, ATM, BECN1, CAT, CCDC136, CCL11, CCL7, CCL8, CCT2, CDH11, CDK9, CENPK, CEP164, CLASP1, CLTC, COPA, CRK, CSNK2A3, CXCR5, DEFA1, DGKQ, DMTN, DNAH10, DONSON, EGFR, EP300, FABP4, FFAR2, FGF21, FGF23, GCNT2, GHRL, GJA1, GTF2A2, HPCA, HSD17B7, HTRA1, ID1, IGF2, IL6, ILK, JCHAIN, KAT6A, KCTD13, KDF1, KDR, KIF13A, KPLCE, KREMEN2, LAPTM4B, MCRS1, MIF, NR3C1, PARD3, PERM1, PLCG2, PLK4, PMVK, PPARGC1A, PPIA, PRKCD, RAB6A, RBM4, REP15, RNF112, ROBO1, RPS19, RPSA, SAR1B, SDHAF4, SEMA4A, SERPINF1, SETD2, SETX, SIAH2, SNX16, SNX3, SOX9, SPECC1L, STING1, STK4, TAB1, TAF4, TAX1BP1, TBC1D20, TCN1, TERT, TET3, TMC6, TMEM74, TOR1B, TRIM21, TUB, TWNK, UCN, UCP2, VCAM1, VGF, VPS9D1, ZNF513

Column: NIHMS1554664-supplement-Sup_DataSet_5.xlsx-GO_PD-Unnamed_49
Caption: top of the list by performing an incremental enrichment analysis (Methods, see Supplementary Data 4–**5**)  Supplementary Data 5 Gene ontologies of brain disorder risk genes based on cMAGMA
Genes (109): ABHD17A, ACO1, ACOX1, ALKBH2, ALMS1, AP3S1, ARHGAP15, ATG14, B2M, BOK, CCDC136, CCL1, CCL19, CCR5, CDH13, CDK1, CGAS, CITED2, CLK2, CXADR, DCHS1, DECR2, DEFA1B, DSN1, EGLN1, EMX2, EXOSC6, FADD, FBXO44, FCER1G, GAS6, GMIP, GRAP2, GRB10, HACD3, HJURP, HMCN1, HMGCR, HPX, HSD17B13, HSD17B4, IFNA16, IL10, IL27, INS-IGF2, KIF13B, KIF5A, KLHL38, KRAS, LDLR, LEPROTL1, LIME1, LMTK2, LRRC8A, MAG, MAPT, MATN2, MDM2, MED1, MTG2, MYOG, NCAPG2, NKX6-2, NLRP3, NOP53, NUMB, PACSIN2, PIK3AP1, PIK3CA, PIN1, PLEKHJ1, PRKCD, PRKG2, PRR9, PTK2, RAB14, RAD51C, RHO, RNF152, RNF17, RSL1D1, RYR2, SCYL1, SEMA5A, SETD3, SHC2, SIRT5, SKIC8, SMARCAD1, SORL1, SOX11, SPG7, SRF, SUMO2, SYT4, TDG, TDRD3, TMBIM1, TOR1A, TRAF2, TRAT1, TRIM44, TRPM2, TWNK, TYSND1, UBE3A, UBOX5, VRK1, ZFYVE1

Column: NIHMS1554664-supplement-Sup_DataSet_5.xlsx-GO_PD-Unnamed_50
Caption: top of the list by performing an incremental enrichment analysis (Methods, see Supplementary Data 4–**5**)  Supplementary Data 5 Gene ontologies of brain disorder risk genes based on cMAGMA
Genes (104): ABHD6, ACTB, ADGRV1, AKR1D1, ANGPTL8, ATP1B1, AZU1, BDH2, BIRC2, CASP2, CDK5R2, CELSR2, CHD8, CNIH3, COPG1, DBNL, DDX49, DEFB104A, DHX58, DUSP15, EP300, FBXW7, FGF18, FLCN, FLT3, FNTB, FOXP1, GAD2, GFRAL, GNAI1, GREM1, HAVCR2, HBEGF, HIP1R, HOOK1, HSF1, IDH3B, INAVA, ING2, KBTBD11, KLK5, KMT5A, LDB1, LDHA, LELP1, LOXL2, MAX, MED6, MT1G, MTOR, MYD88, MYH9, MYO1G, NCAPD3, NCOA1, NFAM1, NTRK2, NUP85, P2RX4, PEX10, PHF2, PHOX2A, PIP4K2C, PLEKHJ1, POLR2A, PRKD1, PTPN22, RANBP6, RB1, RBM15, RECQL5, RFC4, RGS1, RGS11, RHOB, RIPK1, RUNX2, SCARB2, SEC13, SIN3B, SLC2A5, SPN, STAT1, STX10, STX1A, STXBP1, SYF2, TAF10, TAF4B, TAL1, TMEM204, TMOD2, TRAF6, TRIM8, TSC1, TTC5, UTS2R, VEGFA, WFIKKN1, WNT3A, YES1, ZFP36L1, ZFP91, ZNF622

Column: NIHMS1554664-supplement-Sup_DataSet_5.xlsx-GO_PD-Unnamed_51
Caption: top of the list by performing an incremental enrichment analysis (Methods, see Supplementary Data 4–**5**)  Supplementary Data 5 Gene ontologies of brain disorder risk genes based on cMAGMA
Genes (104): AIMP2, ANO6, AP2A1, APPL2, ATG4D, ATP8B4, ATRAID, ATXN7L3, BRIP1, BUB3, CENPC, COL4A2, CSKMT, CSRP3, CTDNEP1, CTF1, CTNNB1, CXCR1, DLG4, DRGX, DUS2, DYNC1I1, EPO, F11R, FAM161A, FBXL22, FBXO11, FCGR2A, FGF1, FNDC5, FOXB1, FSCN3, GGH, GNA14, GOLPH3L, GRB2, GTF2F1, GTPBP10, HDAC3, HMX2, IFI16, IGLL5, IL5, KDM3A, KLHDC7A, KLK7, KNSTRN, MADD, MAP2K1, MAP3K5, MTFP1, MTOR, NCAPG, NECTIN4, NEK2, NF2, NRG1, ORM1, PML, PPME1, PRDM8, PRKCD, PTGES3, QRSL1, RAC1, RAP1GAP, RAPGEF2, RDH5, REXO2, RGS17, RHOJ, RPRD1A, RPS6KA5, RRS1, RSAD2, RUFY1, SASH1, SEC24D, SETD5, SLC13A5, SLC25A23, SLC30A10, SMPD1, SMYD3, SNX6, SOX9, SPRR2E, STRN, STX10, TBC1D17, TLN1, TRAF6, TRAK1, TRIM58, TRPC6, TTBK2, TTPA, TWIST1, VAPA, VAV3, VPS33A, VSX1, WDR81, WRN

Column: NIHMS1554664-supplement-Sup_DataSet_5.xlsx-GO_PD-Unnamed_52
Caption: top of the list by performing an incremental enrichment analysis (Methods, see Supplementary Data 4–**5**)  Supplementary Data 5 Gene ontologies of brain disorder risk genes based on cMAGMA
Genes (101): ACOX2, ACTG1, ACY3, ADCY3, ADRA2A, AIM2, ANKRD27, AP3M1, ARHGEF1, ARL6IP5, ATG16L2, BAP1, BECN1, BGLAP, BMI1, CCL13, CD36, CD40, CDC25C, CHD4, CNGB3, CORO1A, CXCL3, DEGS1, DLG4, DMTN, DNMT3B, EIF2AK3, EIF2S1, EXOSC3, FCER1G, FHL2, FLRT3, GATA2, GRHPR, HERC3, HSP90B1, IFNA7, IFNG, IL18R1, IL26, IL6, KIF14, KIT, KLHL28, LAMC1, LCE1F, LILRA4, LRRK2, MAP3K5, MCAM, MEOX2, MIS18BP1, MYOF, NECTIN2, NFATC2, NPNT, ODF2, OPRL1, OPRM1, PDGFRB, PEX13, PLRG1, PNPLA2, POFUT3, PPT1, PSD2, PYY, RBM20, RBP4, RET, ROCK2, RSL1D1, SCAMP5, SDK1, SHB, SIN3A, SLC45A3, SMARCA4, SMG7, SMPD1, SNAP47, SOX11, SOX9, STK3, STPG4, SYT11, SZT2, TAF4B, TBC1D17, TBC1D2, TDP2, TMC6, TP53, TTPA, UTP11, VPS53, VTI1A, WASHC4, WDR5, XIRP2

Column: NIHMS1554664-supplement-Sup_DataSet_5.xlsx-GO_PD-Unnamed_53
Caption: top of the list by performing an incremental enrichment analysis (Methods, see Supplementary Data 4–**5**)  Supplementary Data 5 Gene ontologies of brain disorder risk genes based on cMAGMA
Genes (101): ADNP, ANKRD27, ANXA7, APOBEC3C, ASCC3, ASF1A, CAMK1, CAMK1D, CCL25, CD86, CITED2, CNTNAP1, CNTRL, CSK, CXCL5, CYP1B1, DAB1, DBNL, DLL4, DNAJC10, FABP1, FASN, FCER1G, FGF8, FLRT1, FUS, GABRB3, GATA2, GCNT2, GIMAP7, GJA1, HACL2, HADHB, HCST, HMCN2, HRAS, IFNA14, IFNW1, IL18RAP, INPP5F, IRX2, JUND, JUP, KCTD2, KIRREL3, KMT2B, LAMB2, LAMP1, LRRK1, MAP3K7, MAPK14, MC1R, MEIOB, MTOR, MYBPH, MYOF, NF1, NFASC, NOD2, NPC1, NPM3, NRG2, NUMB, P2RX4, PARK7, PEMT, PHF21A, PIK3R1, PLCG2, POLD4, POLR2D, PTPN6, RAB24, RAC1, RACGAP1, RBP5, RCAN3, RNF26, S100A14, SGO1, SLA2, SLC26A1, SNCA, SPRR2A, STATH, STH, STK39, SYCP3, SYDE2, TAL1, TBL3, TENM2, TINAG, TP53, TRPM2, UBR3, UBXN2A, USP33, WDR91, YAP1, ZC3H12A

Column: NIHMS1554664-supplement-Sup_DataSet_5.xlsx-GO_PD-Unnamed_54
Caption: top of the list by performing an incremental enrichment analysis (Methods, see Supplementary Data 4–**5**)  Supplementary Data 5 Gene ontologies of brain disorder risk genes based on cMAGMA
Genes (94): ABI1, ACTR2, ANXA7, APBB1IP, ATF2, BBS1, BECN1, BICD2, CD247, CFHR5, CLIP1, COMMD3, CTSS, CXCL17, DBNL, DENND6B, DMAP1, DNTTIP1, DUS1L, F2RL1, FBLN1, FBXO45, FGF17, FGFRL1, FRAS1, FSHB, GAB1, GABARAP, GAS6, GNAT2, GPD1, GRK5, GTF2H2, GTPBP4, HCLS1, HDAC1, IFNA13, IL17A, IL6, ILK, ITGB1, JAM3, KBTBD3, LCE3C, LIFR, LRP5, MAST1, MBD3L3, MDH1B, MMAB, MPZL2, MYH11, NEK2, NFATC2, NOC4L, NPHP4, NRP1, NUP54, OPRM1, PAWR, PEX2, PIGC, PITX3, PMAIP1, PNPLA1, PPBP, PPP2R2D, PRKCI, RAB1A, RBP4, RILPL2, RNF8, RTN4, SAR1B, SHH, SIRT3, SIX2, SLC26A3, SLC2A5, SLC34A1, SNCA, SNX27, SNX8, SUB1, TARBP2, TCF7L2, TJP1, TRAF6, TREML1, UBA3, VPS4B, WNK4, WNT3A, ZNF335

Column: NIHMS1554664-supplement-Sup_DataSet_5.xlsx-GO_PD-Unnamed_55
Caption: top of the list by performing an incremental enrichment analysis (Methods, see Supplementary Data 4–**5**)  Supplementary Data 5 Gene ontologies of brain disorder risk genes based on cMAGMA
Genes (94): ABCA1, ABHD17C, ACOD1, ACTN2, ACTR2, ADIG, AKT1, ANKLE2, AP1S1, APC, ASCC3, ATM, ATP4A, B2M, C1orf210, CDK5R1, CEP250, CEP43, CERS5, COL2A1, CSAD, CSF3, DCTN4, DHCR7, DHH, DNAJB2, DSTYK, ELMOD2, FBLL1, FBXO10, FBXW7, FCGR2A, FCGR3A, FGFR4, H2AX, HAP1, HIRA, HMGB1, HMGCR, IDH1, IFNA17, IGFBP5, IL17F, IMPDH2, ITGB1, KCNJ10, KDR, KIF15, KIT, KL, KLHL25, KLK3, LIN7B, LRRK2, MAPT, METTL3, MICALL2, MTA1, MTSS1, MYBPC3, NAV2, NIBAN2, NRGN, NSMCE2, NUP88, PADI2, PARK7, PCTP, PF4, PLA2G4F, POLR2K, PRKCD, PRKD1, RAD50, RAD51B, RANBP1, RHOC, RPA2, SERPINF1, SLC26A7, SNAPIN, SOX18, SPRR2F, TLR4, TMEM135, TNIK, TOX3, TP53, TUBG1, USP8, VIL1, WNT4, WNT5A, XRCC5

Column: NIHMS1554664-supplement-Sup_DataSet_5.xlsx-GO_PD-Unnamed_56
Caption: top of the list by performing an incremental enrichment analysis (Methods, see Supplementary Data 4–**5**)  Supplementary Data 5 Gene ontologies of brain disorder risk genes based on cMAGMA
Genes (92): ACAD9, ADM2, ANXA1, ANXA2, AP1G1, ARID1A, ARRDC4, C1QBP, CCL2, CCNB1, CCR6, CDH8, CLN3, CLNK, CNTN2, CTNNB1, CXCL1, DAB2IP, DDX17, DEGS1, FADD, FGF19, FHOD3, GBA1, GJB2, GRIA1, HDC, HSPA2, HSPG2, IFNA10, IFNA4, IL10, IL33, ILK, IRX3, ITGA8, KCTD11, KL, KLHL33, LAT, LRSAM1, LYST, MAPK3, NACC2, NCF1, NLRP10, NMT1, NOC2L, NPC1, NTRK2, NTS, OGG1, OPRD1, P2RY12, PARK7, PCGF3, PDE6B, PDGFRA, PDGFRB, PEX11A, PLCD3, PLPP4, PTPA, PTPN1, PURA, RABGEF1, RDH12, RDH16, RHEB, RNF111, RPL11, SERPINF1, SHH, SLC30A10, SMAD3, SMAP2, SNX27, SPDYA, STAT1, STING1, TAF5, TBC1D10A, TENT4A, TH, TJP3, TRPM2, TRPS1, ULK1, USP8, WNT3A, YKT6, ZMYND15

Column: NIHMS1554664-supplement-Sup_DataSet_5.xlsx-GO_PD-Unnamed_57
Caption: top of the list by performing an incremental enrichment analysis (Methods, see Supplementary Data 4–**5**)  Supplementary Data 5 Gene ontologies of brain disorder risk genes based on cMAGMA
Genes (91): ACOX2, AGAP2, ANXA9, APC, ARF1, ARHGEF2, ATXN1L, BAG4, CCR1, CD226, CDCA2, CLSTN3, COMMD3, CSK, CTNNBIP1, DEF8, DEPDC5, DLG4, DPAGT1, DPM2, DYNC1H1, DYRK3, F3, FAP, FTSJ3, FZD6, GNAI2, GNAT2, GTF2E1, HAMP, HMCN1, HSPA8, IL1R2, ITGA5, KLB, KLF13, KLHDC8B, LDLR, MASTL, MCRS1, MEIS3, MTA2, NAB2, NCKIPSD, NCS1, NLGN2, NOD2, NRTN, OPA1, PDGFRA, PI4K2A, POLE4, POU3F2, PPME1, PRTN3, PTGR3, PTTG1, RACGAP1, RAD51D, RBP4, RDH12, RHOB, RIC1, RILP, RLBP1, RRH, RRP7A, SEC13, SERPINE2, SIRT7, SKI, SLC7A11, SMOC2, SORL1, ST8SIA2, STING1, SUB1, SULF1, TCF20, TCF21, TMC6, TMEM150B, TMT1A, TPGS1, TRAT1, TRIM2, TSHB, TUBA4A, UBE3B, WNT11, ZP3

Column: NIHMS1554664-supplement-Sup_DataSet_5.xlsx-GO_PD-Unnamed_58
Caption: top of the list by performing an incremental enrichment analysis (Methods, see Supplementary Data 4–**5**)  Supplementary Data 5 Gene ontologies of brain disorder risk genes based on cMAGMA
Genes (89): AGT, AGXT, AKAP9, AKR1C1, ALOX5AP, ARF6, ARPC1A, ARRB2, CADM4, CCIN, CCL20, CD19, CDH12, CDH2, CIART, COL8A1, CRABP2, CRY2, CTH, CTSH, CX3CR1, DCLRE1B, DCTN3, DMRTC2, DNAJC2, DRD1, EMILIN1, EP300, EPHA5, FGF23, FRMPD2, GJC1, GOLPH3L, GPAM, GRP, H2AX, HIP1R, HMGB1, HNRNPA1, HPS6, HSCB, HSD17B11, HTT, ICOS, IL1R1, KIT, LDLRAP1, LGALS9, LHPP, LRRK2, MAK16, MGST2, MMS19, MRTFB, MYO18A, N4BP2L2, NMT1, PDGFRA, PPARGC1A, PPM1B, PRKD1, PTGR2, RABGEF1, RAD50, RGP1, RHOB, SAP18, SEMA7A, SH2B3, SLC16A3, SLC26A2, SMC5, SMYD2, SNX27, SOD1, SPPL3, SPTBN2, STAT3, TACSTD2, TAL1, TDG, TERB2, TET3, TMEM126A, TMOD1, TNS1, TRIM36, UTP6, VEGFA

Column: NIHMS1554664-supplement-Sup_DataSet_5.xlsx-GO_PD-Unnamed_59
Caption: top of the list by performing an incremental enrichment analysis (Methods, see Supplementary Data 4–**5**)  Supplementary Data 5 Gene ontologies of brain disorder risk genes based on cMAGMA
Genes (87): ABCD2, ADA, AGTPBP1, AP2A1, ARF1, BCL10, CERS2, CTSF, CXCL10, DNAJA1, DNAJC27, DNMT3A, DPM3, DPYD, EFCAB7, EIF6, ELOC, FCER1G, FCGR3B, FRS2, GBF1, GCNT4, GLRA1, HAUS8, HMCN2, HMGN3, HSPD1, HTR2B, HTT, IL20, ILDR2, ILK, ITGAV, ITGB1BP1, KLHL32, KNL1, LAMP1, LDLRAP1, LY86, MCRS1, MEI1, MORC3, MPDZ, MTPAP, MYOF, NGLY1, NPHP1, NPTX1, NR1H2, NRG3, NUGGC, PCBP2, PCDH1, PLIN5, PRMT5, PRMT6, PTPRN2, PYDC1, RELB, ROR2, RPL34, SENP1, SERINC1, SGSM3, SIX6, SLC13A3, SLC41A1, SMC4, SORD, SPRY2, SPX, SSBP1, STAU1, SUMO1, SYT2, TAF6L, THNSL2, TLN2, TLR2, TMBIM6, TOR1A, TP53BP2, UFM1, VPS54, WT1, ZFYVE19, ZPR1

Column: NIHMS1554664-supplement-Sup_DataSet_5.xlsx-GO_PD-Unnamed_60
Caption: top of the list by performing an incremental enrichment analysis (Methods, see Supplementary Data 4–**5**)  Supplementary Data 5 Gene ontologies of brain disorder risk genes based on cMAGMA
Genes (85): ADORA1, AHI1, AKR1C3, ANKRD1, ARMC7, ARRB2, AZU1, C9orf72, CALM1, CBL, CD79A, CDH2, CENPA, CENPO, CGA, CHD7, CHRM3, CLN8, CLU, COPG2, CRY2, CTSK, CTSS, CXCL11, DCHS1, DNM2, FREM2, FSCN2, GAR1, GC, GCG, GLI3, GLYR1, GOSR2, GRIN2C, HTR3A, IGF2, IL27, IRS1, ITGAV, JUP, KBTBD12, KCNMB1, KLC2, KNL1, LRRK2, MAP3K3, MAP3K8, MTTP, NBR1, NCBP1, NTAQ1, P2RX4, P4HTM, PADI2, PARP1, PBX1, PI4K2A, PINX1, PKP4, PPAN-P2RY11, PPP1R15A, PXMP2, RABGEF1, RAD50, RANGAP1, RIGI, RPRD2, SCAMP5, SERPINE2, SLC1A7, SLIT1, SNCA, SNW1, SPTBN4, TEK, THBS4, TMEM108, TMF1, TUBG1, USP8, VKORC1, XCL1, XRCC2, ZRANB3

Column: NIHMS1554664-supplement-Sup_DataSet_5.xlsx-GO_PD-Unnamed_61
Caption: top of the list by performing an incremental enrichment analysis (Methods, see Supplementary Data 4–**5**)  Supplementary Data 5 Gene ontologies of brain disorder risk genes based on cMAGMA
Genes (84): ABHD13, ACADSB, ACTL6A, ADORA1, AGT, AHSA1, AKT1, AMBRA1, APOA1, BLM, CCL19, CD226, CDT1, CENPE, CHD5, CHIT1, CLN3, CLVS2, COPS5, CRYBA4, CXCL8, CXCR1, DAB2IP, DAG1, DDX54, DST, EPB41L2, ERCC3, FASTKD4, FBXL18, FRG1, FRS3, GATA2, GOSR1, GPATCH3, GRB14, GTF2F1, IL15, IMPDH2, INS, KDM4C, KIT, KLHL17, LDB1, LRRK2, MFGE8, MT3, MTOR, MUC4, MYPN, NOP53, NRG4, NTAN1, P2RY12, PAM, PARD6G, PDCD1LG2, PDGFRB, PDLIM1, PGD, POLK, PSD2, PSEN2, PTCH1, PTEN, RAP1A, ROBO1, ROPN1L, SEPTIN2, SEPTIN4, SQSTM1, STAR, STON1, STX5, TAF5, TMEM108, TNFSF11, TRAF6, VAV1, VPS4A, VPS51, WNT4, YY1, ZP3

Column: NIHMS1554664-supplement-Sup_DataSet_5.xlsx-GO_PD-Unnamed_62
Caption: top of the list by performing an incremental enrichment analysis (Methods, see Supplementary Data 4–**5**)  Supplementary Data 5 Gene ontologies of brain disorder risk genes based on cMAGMA
Genes (81): ABCA4, ADAMTS1, APEX1, ARNT, ARPP19, ATM, CARM1, CATSPER3, CBR4, CCNB1, CEP55, CHIA, CLN3, CLVS2, COL4A1, CYTH1, DCTN2, DNASE1L3, DNM1L, EGFR, EHD1, ENO3, FCER1G, FGFBP1, GAP43, GAPDH, GH2, GPBAR1, GRM2, GSTK1, HCLS1, HES3, HRG, IAPP, IFNA7, IFT54, IL18, INSR, KIF2B, KLHL27, KRR1, LBR, LRRK2, MBD3L4, MED7, MLPH, MMUT, NCOA3, NTRK2, PEF1, PGLYRP3, PHF13, PIK3CD, PIK3R1, PIK3R2, POLM, POLR2H, PPME1, PRIM1, PRKCI, RAB21, RELN, RIN3, ROBO1, RPS3, SDHD, SH2B1, SMAGP, SMC6, SYK, TEK, TFAM, TFAP2A, TLR6, TMOD3, TNFAIP3, TRIM25, VIPAS39, VPS29, WDR45B, WDR73

Column: NIHMS1554664-supplement-Sup_DataSet_5.xlsx-GO_PD-Unnamed_63
Caption: top of the list by performing an incremental enrichment analysis (Methods, see Supplementary Data 4–**5**)  Supplementary Data 5 Gene ontologies of brain disorder risk genes based on cMAGMA
Genes (80): ACAN, ARHGAP5, ASAP3, ASH1L, ATN1, BTC, CAMK2G, CAT, CCL11, CD36, CD80, CDH2, CDYL, CHEK1, CNTNAP1, CSH1, CXCR2, CYP1B1, ECI2, ENTPD4, F2R, FAT4, FCGR1A, FCGR3B, GATA2, GFRA3, GREM1, HIPK1, HK1, HOXB2, IFNA14, INPP5F, ITGB3BP, KLHL14, LAMB2, LARP1, LZTFL1, MBD3L2, MDH2, MVK, NFATC4, NOD1, NPY5R, OR2A4, PAK1IP1, PARD3, PEX14, PEX2, PGLYRP2, PIGK, PIK3R1, PIK3R5, PINK1, PLPBP, PMEPA1, POU3F3, PPP2R2A, PRDM14, PRKCD, PTPRC, RNF111, SEC24C, SMUG1, SNCA, SNX3, SNX4, SULF1, SUMO1, TAOK3, TDRD12, TECRL, TGFA, TNFSF11, TOP1, TPH2, TPM1, TRAF3, TRIM32, UBTF, VPS29

Column: NIHMS1554664-supplement-Sup_DataSet_5.xlsx-GO_PD-Unnamed_64
Caption: top of the list by performing an incremental enrichment analysis (Methods, see Supplementary Data 4–**5**)  Supplementary Data 5 Gene ontologies of brain disorder risk genes based on cMAGMA
Genes (79): ACAD11, ADD3, ADGRG1, ADHFE1, AMDHD2, AMN, AP2A2, ARFGAP1, BRI3, BYSL, CAPN9, CD19, CENPS, CNP, CSF1R, CTSS, CXCR6, CYP1A1, DOC2A, DSCAM, ELF1, ENO2, ERBB2, FBXO45, GMIP, GNA12, GPRC5B, GTF2A1, HCRTR1, HES5, HTT, IFNA17, INHBE, ITGB5, KIF2C, KIT, KLHL9, LAD1, MAPK13, MBD3L5, MTDH, MYLK3, NCOA7, NEUROG3, NLRP10, NOTCH1, NUDT19, P4HA3, PAXIP1, PDLIM4, PIGM, PIK3CA, PIKFYVE, POU4F2, PPP1CC, PRPF6, PTPRF, RAB35, RAD51B, RHO, RINT1, RPS17, RTN4, SCGB2A1, SGCA, SGMS1, SIX3, SLC25A32, THBS1, TNNT2, TNP1, TRIM37, UBE2Q1, VEGFC, VIPAS39, VPS11, WASL, WDFY3, XRCC3

Column: NIHMS1554664-supplement-Sup_DataSet_5.xlsx-GO_PD-Unnamed_65
Caption: top of the list by performing an incremental enrichment analysis (Methods, see Supplementary Data 4–**5**)  Supplementary Data 5 Gene ontologies of brain disorder risk genes based on cMAGMA
Genes (72): ADAM15, AKT1, ANKZF1, ARL2BP, ASAP1, ASRGL1, BNIP3, CAMTA2, CCL19, CDK4, CHMP3, CLSTN1, CNOT1, CTSB, CTSE, CXCR1, CYP1A2, DECR2, DLG4, DOCK1, DRD2, DROSHA, DTX3L, EGFLAM, FARP1, FBXL13, FCER1G, FGF5, FMN1, FOLR2, GAS6, GJC1, GLIPR2, GMEB2, GRB2, HCAR2, HELB, HLCS, HSD17B12, IFNA4, IGF2, IL1B, IL33R, IREB2, JMY, KCNA2, LYPLAL1, MAP1LC3C, NF2, NPFF, NUF2, POPDC1, PPP2R2D, PTGES, PTH, RAMP3, RANGRF, RBP4, RGS1, RIGI, RPS5, RSPH1, SCN3B, SMAD4, TAF3, TDP2, TJP2, TMED3, TOPBP1, TRIM6, UBN1, VPS26B

Column: NIHMS1554664-supplement-Sup_DataSet_5.xlsx-GO_PD-Unnamed_66
Caption: top of the list by performing an incremental enrichment analysis (Methods, see Supplementary Data 4–**5**)  Supplementary Data 5 Gene ontologies of brain disorder risk genes based on cMAGMA
Genes (73): ACTG1, ADCYAP1, AP2A1, APOH, ATOH7, AVPR1A, AXIN1, B2M, BATF2, BMP2, BMPR1B, BOK, BTBD18, CBS, CCR4, CD28, DLG2, DNASE1L3, EREG, FABP1, FAM162A, FAT1, FBXO28, FGF2, FOXD1, GRAP, HGSNAT, HHEX, HOMER1, INA, IQGAP1, KLHL10, MBD4, MED1, MLST8, MYOM3, NF2, NKX2-2, PARK7, PCDHB1, PEG3, PIP5K1A, PLA2R1, PRKCD, PYURF, RAB29, RALB, RAPGEF1, RAPGEF2, RBBP4, RELL2, RNASEH2B, RPS15, S100A13, SENP2, SET, SMARCD2, SNX4, SOCS2, SPON2, STK38, SVIL, TAF10, TLR4, TLR9, TMEM163, TOM1L2, TRIB3, TUB, UEVLD, WIPI2, XCR1, ZYG11B

Column: NIHMS1554664-supplement-Sup_DataSet_5.xlsx-GO_PD-Unnamed_67
Caption: top of the list by performing an incremental enrichment analysis (Methods, see Supplementary Data 4–**5**)  Supplementary Data 5 Gene ontologies of brain disorder risk genes based on cMAGMA
Genes (73): ADORA2B, AKAP6, AP1G1, ARL6IP1, ATG12, ATG9A, BRI3, BRPF1, CADM2, CASQ1, CCDC42, CCR7, CCR9, CENPL, CILK1, CLPS, CNTD1, CST11, DLG5, DUSP6, DYNC1H1, EGF, EIF4G1, ELMO1, ERBB4, F10, FREM1, GATA3, GJA1, GJA4, HAX1, HMGB1, HOXB7, HSF4, IFNA10, KAT2A, KBTBD13, LDLRAP1, LEO1, LRRK1, ME3, MZT1, NEUROG1, NLRP1, NPRL3, ODF2, PANX1, PARP2, PDXK, PIKFYVE, PM20D1, PRKCD, PSEN2, RAB10, RAB14, RBCK1, RNF149, SKAP1, SLA, SOD1, SOX11, STAT3, STX3, TERT, TNFRSF13B, TNFSF13, TRIM6, TTBK1, UCN2, VAMP8, VCP, WDR75, ZC3H12A

Column: NIHMS1554664-supplement-Sup_DataSet_5.xlsx-GO_PD-Unnamed_68
Caption: top of the list by performing an incremental enrichment analysis (Methods, see Supplementary Data 4–**5**)  Supplementary Data 5 Gene ontologies of brain disorder risk genes based on cMAGMA
Genes (72): ABCG5, ACTA1, ADA, AFAP1L2, AGAP1, AGPAT3, AKR1C2, ARL1, ARL2BP, ATF2, BRI3, CAPZA2, CCR7, CD59, CDK5RAP2, CDX2, CMKLR1, CSTA, CTSB, CXADR, DAB2, DCST1, DDX6, DSCAML1, DYNC1LI1, DYRK1A, EPS8, EZH1, FGF18, FGF7, FOXN4, FTCD, GNA14, HDAC2, HSPA6, IRF3, KCNJ10, KLHL41, MAPK8, NCAPH, NLRP3, NYAP2, PEAR1, PGAP2, PGF, PGLYRP4, PLA2G5, POLR2G, PRKCD, PRTN3, PTPN11, PYGO2, RAB26, RGS17, SH2B1, SLC26A5, SMARCA4, SPIRE2, STAM2, TBX1, TECPR1, TEP1, THG1L, TMED10, TP53, TP53INP1, TRPM2, TSC2, VIP, VWA2, WNT3A, ZNHIT6

Column: NIHMS1554664-supplement-Sup_DataSet_5.xlsx-GO_PD-Unnamed_69
Caption: top of the list by performing an incremental enrichment analysis (Methods, see Supplementary Data 4–**5**)  Supplementary Data 5 Gene ontologies of brain disorder risk genes based on cMAGMA
Genes (73): ADCY1, AKT1, ANKRD2, AP1G1, ARL2, B2M, CDH4, CENPC, CNIH2, CPNE3, CTSB, DCTN1, DCTN3, DNAJA3, DNMT1, DTX3L, EFNA1, ERBB2, FBN1, FKBP1B, FZD5, GNRH1, GPD1L, GPR157, GPR35, HDAC11, HDAC5, HIP1, HIPK4, IQGAP1, JUP, KDR, KRT18, LCK, LDB1, MAPK8IP1, MCM3AP, MITD1, MSH6, NCF1, NCK1, NPHP1, NSUN4, P2RX2, PARK7, PDCD6, PDXP, PIGF, PIK3R1, PLEKHA1, PPARGC1B, PSME1, RABGEF1, RBP4, RBP7, RNF212, RNF6, SETD5, SLITRK6, SMO, SNX17, SPOCK1, STRBP, SUCNR1, TMEM150A, TMF1, TRAF2, TRH, TRIP4, VPS16, VPS26A, WIPI2, ZRANB3

Column: NIHMS1554664-supplement-Sup_DataSet_5.xlsx-GO_PD-Unnamed_70
Caption: top of the list by performing an incremental enrichment analysis (Methods, see Supplementary Data 4–**5**)  Supplementary Data 5 Gene ontologies of brain disorder risk genes based on cMAGMA
Genes (71): AMIGO1, ATG10, B2M, BOD1, CACNG2, CARD16, CCDC91, CCR2, CCR8, CEP57, CHMP3, CLTB, CNTN2, CRH, CTTN, DHRS4, DLX1, DRAM2, EGFR, EPO, F2RL1, FARSB, FXN, GABRA5, GAN, GCNT3, GDF15, GEN1, GHDC, GPSM1, HAUS2, HOMER1, IFI30, IRGM, IRS2, ITPKB, KHDRBS1, LAT, LRRC8E, MAPK7, MARCHF8, NCF1, NPNT, NSD2, PHLDB2, PI4K2A, PLPP7, POLN, POLR2D, PPP3CB, PRM2, PRNP, PRTN3, PTPN6, PXDN, RAB29, RELB, RHO, RIPK3, SAP30L, SH3GL1, SLCO4C1, TBC1D17, TBC1D2, UTP25, VAMP5, WASF2, YWHAH, ZFYVE28, ZNF385A, ZNF768

Column: NIHMS1554664-supplement-Sup_DataSet_5.xlsx-GO_PD-Unnamed_71
Caption: top of the list by performing an incremental enrichment analysis (Methods, see Supplementary Data 4–**5**)  Supplementary Data 5 Gene ontologies of brain disorder risk genes based on cMAGMA
Genes (68): ABCG1, ACTR1A, ADORA2B, ALMS1, ANK2, ASPG, AURKB, B2M, C1QBP, CCL25, CDH2, COL25A1, COL4A3, CXCR2, DISC1, DRD1, ERBB4, FCF1, FGF3, FOXA1, GHDC, GINS2, GPHA2, GPT2, INCENP, JAM3, KIF4B, LIN28A, LMNA, LRRC8C, MAFG, MAPK7, MARK1, NAA60, NCF1, NMT2, NOX4, NR1H2, NR4A3, NRGN, NTRK2, NUP98, OPTN, PARP1, PATL1, PERP, PIP, PLG, PPP1R13L, PRDM14, PRXL2B, PSMD2, RASAL3, RNF181, RPL26, S1PR3, SCUBE1, SDK1, SEC24C, SLC2A5, SOD1, STX16, SYDE2, TADA3, TIGIT, TNFRSF13B, VPS39, VPS8

Column: NIHMS1554664-supplement-Sup_DataSet_5.xlsx-GO_PD-Unnamed_72
Caption: top of the list by performing an incremental enrichment analysis (Methods, see Supplementary Data 4–**5**)  Supplementary Data 5 Gene ontologies of brain disorder risk genes based on cMAGMA
Genes (66): ABCG8, ADORA2B, AKT1, AKTIP, ALKBH3, ANKRD1, ASF1A, AZU1, BCL2L1, BECN1, C14orf39, CABP1, CBR1, CCL13, CHI3L1, COL8A2, DAPK3, DHX58, DSN1, ERCC4, GNG3, GPR75, HCLS1, HNRNPA2B1, IMPDH2, ITK, LDLRAP1, LONRF2, LRRC8D, MAFK, MAPT, MED26, MEI1, MSX1, NDST2, NEDD1, NRP1, NTRK2, OBSL1, OPTN, PCDH9, PIP4K2A, POLR2K, PPARG, PTH, RAB29, RAF1, RBM15, RCL1, RRAGC, SAFB2, SENP2, SHC1, SNCA, SRC, STAT6, SULF2, SYDE1, TFF1, TOP2A, TRIM16, TRIM21, TRIP6, VAV2, ZDHHC13, ZDHHC7

Column: NIHMS1554664-supplement-Sup_DataSet_5.xlsx-GO_PD-Unnamed_73
Caption: top of the list by performing an incremental enrichment analysis (Methods, see Supplementary Data 4–**5**)  Supplementary Data 5 Gene ontologies of brain disorder risk genes based on cMAGMA
Genes (66): ADARB1, ADD1, AGXT, ANKRD27, AXL, AZU1, CAMK2D, CBR3, CCNE1, CCR3, CENPK, CENPU, CHI3L1, CLDN16, CPTP, CRABP1, CSF1R, DIPK2A, DMTN, EDN3, EGR1, EIF5A2, FBXL2, GATA2, GPRC5B, GPS2, HBG1, HSPA6, ITGA5, KCNH5, KL, LAMA2, LAMB2, LATS1, MAL, MAP2K2, MAPK10, MEIOC, MPPE1, NEUROD1, NT5C1A, PCDHB13, PDGFA, POLR2L, PRKCD, PYHIN1, RAB14, RANBP1, RFWD3, RNF8, ROM1, SH2D3A, SIN3A, SLC6A3, SLX1A, SNX7, SST, SUN5, TENM4, TIAL1, TRAF6, TRIM5, UBXN6, UCN2, WDR55, ZFYVE28

Column: NIHMS1554664-supplement-Sup_DataSet_5.xlsx-GO_PD-Unnamed_74
Caption: top of the list by performing an incremental enrichment analysis (Methods, see Supplementary Data 4–**5**)  Supplementary Data 5 Gene ontologies of brain disorder risk genes based on cMAGMA
Genes (65): ANGPT1, APAF1, BTD, CASS4, CCR4, COPG1, CTBP1, CXCL6, DENND1A, DSTYK, ECT2, EFEMP2, ELSPBP1, ENSA, EPB41, EPGN, FANCI, FGF18, FLRT3, GHRL, GLRA1, GPATCH11, GPT, HDAC2, HJURP, HMGCL, HSPA6, IFNA7, IHH, IRAK2, ITGB1, JUP, KAT2B, LPAR1, LPXN, LRPAP1, MAPKAPK2, MEAF6, MUC4, MYBBP1A, MYORG, NOD2, ORM2, PDGFRA, PIK3R2, PLA2G4F, PRKCI, PTPRT, RAN, RGS14, RILP, SLC19A1, STING1, TAF7, TBC1D10A, TDRKH, THRB, TRIM22, TRIM72, URI1, UTP20, VCAM1, VPS13C, ZC3H12A, ZDHHC5

Column: NIHMS1554664-supplement-Sup_DataSet_5.xlsx-GO_PD-Unnamed_75
Caption: top of the list by performing an incremental enrichment analysis (Methods, see Supplementary Data 4–**5**)  Supplementary Data 5 Gene ontologies of brain disorder risk genes based on cMAGMA
Genes (66): ARIH2, ASAP3, BBS1, CD320, CDK1, CHD3, CLRN1, CLU, COPB2, COQ7, DACT1, DEPDC5, DTX3L, DYRK1B, EGFR, FABP2, FAT4, FLRT1, FOXP1, FSHR, GAS6, GTF3A, HBD, HES5, HOOK3, IL1B, JUP, KIF1C, KLB, KLHL24, KLK5, KRAS, MMRN2, NPTN, NTRK1, OBSCN, ORM1, PIK3AP1, PIK3R1, POLR2A, POU4F2, PRKCB, PTPN22, RAB3A, RAD51B, RDH13, RNASEL, RPS6KA1, RUSC1, SENP2, SLC26A9, SLCO4C1, SLIT3, SOX9, SPC25, STC1, TERB2, TERF2, TICRR, TMEM179B, TRIM8, TUB, UNC93B1, VPS4B, WBP2, WIPI2

Column: NIHMS1554664-supplement-Sup_DataSet_5.xlsx-GO_PD-Unnamed_76
Caption: top of the list by performing an incremental enrichment analysis (Methods, see Supplementary Data 4–**5**)  Supplementary Data 5 Gene ontologies of brain disorder risk genes based on cMAGMA
Genes (66): APOA2, ARL1, B2M, BDH1, BIRC2, BMAL1, CCR10, CCR7, CENPA, CREB3L1, CRK, CSNK1D, CYP39A1, DAG1, EFNA5, EGFR, GAK, GIP, GNG8, GTF2H2C, HDAC3, HELB, HIP1, HNRNPU, HSCB, IFNA14, IL6, IQCF1, IRAK2, KIT, KLK7, LMBRD1, LMTK2, LPAR1, LPCAT1, MAPT, MTERF4, NOTCH2, P2RX4, PCNA, PCSK9, PDGFD, PIAS4, PIK3CA, PLXNB2, PSMD2, PTEN, PYDC2, RHO, RPL6, SHANK1, SIPA1L3, SLC25A22, SLCO4C1, SNX20, SNX6, SPPL2C, STAR, STK11, SUN5, TEX19, TP53INP1, TTN, UBE2N, UNC13B, ZAP70

Column: NIHMS1554664-supplement-Sup_DataSet_5.xlsx-GO_PD-Unnamed_77
Caption: top of the list by performing an incremental enrichment analysis (Methods, see Supplementary Data 4–**5**)  Supplementary Data 5 Gene ontologies of brain disorder risk genes based on cMAGMA
Genes (65): ACTC1, ADGRV1, ADRB2, AGFG1, AGRP, AGT, AHCTF1, ALAD, ATP10B, AXL, C5AR2, CD151, CDK7, CEP131, CHN1, CIB1, CNTFR, CRH, CYP4A22, DCHS2, DNAJC2, FASN, FGF17, GAS6, GNG3, HNRNPK, HP1BP3, IFNA17, IFNA2, IL13, IL1RN, ISG20, KCMF1, KCNJ10, KDM3A, KDR, KIF1A, KNTC1, LRIG2, LRRK2, MFHAS1, MTOR, MUTYH, NADSYN1, NCF1, NKX3-1, PDGFB, PSMD2, PTEN, PTPN6, PXK, RNF212, RPL5, RPLP0, SDHAF4, SPRY2, STRN, TCEA1, TMC8, TMEM184A, UBXN6, VPS26A, ZDHHC1, ZDHHC17, ZNF85
